Paper: PMC6881970
Source: Rummagene, which extracts columns of genes from supplementary tables. Genes are given as human symbols even where the study used another organism, and not in the table's order.

Column: 13098_2019_Article_494.nxml--Gene_symbol
Caption: overlapping methylation/gene expression analysis were further analyzed using pathway analysis (Fig. 2a). Of the **3**  PI3K/Akt signaling related genesBCL2JAK1MAP3K8PPP2R1BPPP2R2CPPP2R3APPP2R5CcPTENSYNJ2THEM4TFAMc
Genes (11): THEM4, PPP2R5C, PPP2R1B, SYNJ2, PPP2R3A, JAK1, MAP3K8, TFAM, PTEN, PPP2R2C, BCL2

Column: 13098_2019_494_MOESM3_ESM.xlsx-Additional_Table_S3-Additional_Table_S3
Caption: ANCOVA detected **3**  Additional file 3: Table S3. Differentially regulated genes from global gene expression analysis
Genes (828): RECK, DAPK3, MPRIP, DRC12, CDYL, MFAP3L, ERO1B, INTS7, RDX, SNX15, UBN2, C1GALT1, LMO3, NEDD4L, GRIP1, PPFIA1, INO80D, FAM76A, HIC2, GPR157, LAMA3, NDUFB6, MST1, LRRFIP2, ANKIB1, SCRN1, RREB1, RANBP2, PLEKHH2, ACOX3, CCNG1, MED23, ZFYVE26, SFPQ, IL7R, RGN, PPFIBP2, DENND2D, SMAD4, PARP8, PARD6A, CAST, PTPRS, TNKS2, UBQLN4, LRRC8B, CEBPB, CELF1, ZFAND5, CCSAP, ATXN2, PBRM1, PHOSPHO2, ARHGAP32, ITCH, DNASE1, ADGRE2, RBMS3, DNAJB4, ZNF286A, RBPMS, MKLN1, APPBP2, NEB, ARHGAP35, FHIT, YAP1, BCL2, ZMAT5, MAPK12, PNPLA4, VIM, SNX5, MFN1, PAK1, GRK4, RGS1, ERRFI1, ZNF552, SATB1, OTUD7B, PHF13, C1orf198, ZBTB10, CASP8, FAM161A, FNBP4, POLR1A, ZNF445, USP30, RALGDS, PRMT2IP, ING2, ZBTB46, DNAH1, NDRG2, PITPNC1, CAMK2D, PWWP3B, ZNF440, KANSL1L, HOOK3, AP3D1, STRBP, BRAP, BCL6, ARIH1, MIMS2, S100A12, DAPP1, SMG5, TMEM132B, LNPK, FAM76B, WDR86, PCSK7, SKAP2, CNN2, PSME4, ZNF585A, INTS11, PIGN, IKZF1, PDE8B, BLTP3B, PHF14, EXOC7, MTA3, CD40, ARMC8, SLC7A8, PCM1, ZC3H14, SLC25A42, GCNA, SLC5A3, SLC35G2, SREK1, NCBP3, PHKA2, FBXL20, FXR1, OR51B2, PLEKHM3, CDH10, ALPK3, F11R, EIF4EBP2, XKR6, QPCT, ARHGAP9, TOR1AIP1, RSU1, VCAN, KRIT1, HIPK3, MTFMT, BRWD1, RIOK3, KIF3A, SUGP2, DIPK1A, TC2N, LEFTY2, ANKRD13C, DCAF17, ZNF592, LGI4, SNX29, ERN1, USP48, MTG2, CASZ1, CCND2, LEPR, ATP6V0A2, CEP120, TBCEL, SIPA1L1, MAN1A2, SH3D19, CHD7, HOXB6, HECA, TMEM144, BAZ1A, CISH, NUFIP2, ADH4, ITSN2, ZNF721, TMF1, TRAF3, PROSER2, FAM217A, PDE8A, PDK4, IGF2BP2, SLC17A5, NDUFS7, WSB1, ICA1L, ARHGAP12, TXNL1, PYROXD1, MRE11, CEP15, MTHFD2L, PUM1, ZNF763, GPR153, MED15, KCNQ4, USP6NL, RRAS, HEATR6, ZNF654, PTPN3, EML3, ZNF514, HOXA3, LMLN, SIK3, ZNF883, ZNF394, RAB11FIP1, PAWR, RWDD2A, ZNF350, SCAF4, SLC4A4, RAD17, SLC35D4, EPB41L2, PPP4R3A, TLR5, GGA2, STRAP, SPTBN1, SCD, MAB21L1, UGGT2, TNRC6B, LRCH3, TBL1XR1, GCN1, SFTPB, MED6, TOM1L1, G6PC2, PELI1, PRKAR1A, ZNF785, PIPOX, CGGBP1, ZMYM5, MOB3C, PCLO, CLIP1, LMO4, LPCAT3, NKTR, ATXN1L, PDE1C, WARS2, RANBP9, ZC3H7A, WBP11, SCMH1, TLK1, GALNT13, COX17, ZNF253, RALBP1, MTMR3, CCM2, WAC, KIZ, RBM48, BACE2, HLF, PPP2R1B, BRD10, LIMCH1, CAND1, ADNP2, ING1, KBTBD2, ENTPD3, PCBP2, YTHDC1, PFKFB2, CPD, PKIA, COBLL1, SPIDR, CDV3, CHN2, HAUS2, RHBDD1, NKAP, LARP1B, EXOC6B, ABCA8, PRKAG2, RASAL2, STX4, ANO1, STAT4, FBXO7, INO80C, ISCU, MYBL1, HBP1, FBXO32, MIIP, WASF2, RNF32, ZNF655, FAM78B, AKAP8L, BTBD8, KLHL14, GRID1, ZNF678, USPL1, NSG1, DBP, BEAN1, DCLRE1B, GPCPD1, SCIN, MIER3, PEG3, RFX7, ARAF, CDNF, AP1G1, TRNT1, PLRG1, NIPSNAP3B, AFF4, NFYA, ZNF230, ZNF672, NUMA1, NUDT12, PCBD2, CYLD, TRMT1L, ATF7IP, CNOT7, METTL15, APOOL, ABCC5, RGS5, MTNAP1, NDRG1, TOR4A, ITGA4, DPP6, PYCR1, PLCL1, MTUS1, FYCO1, TMEM168, AHCYL1, KLHL24, DAAM1, HIVEP3, GOT1L1, SORL1, ZNF274, DTNA, OFD1, SLC52A2, RALGAPB, MTSS1, OGT, BCKDHB, PDS5A, LGALS8, INTS4, ZC3H6, ERICH1, ANKRD44, ORC2, ING5, NAB1, ZNF510, TMEM178A, POLN, PATL1, API5, NAV2, CIZ1, YWHAZ, TRABD2A, MYH10, CD74, CREBRF, PPP2R3A, MTF1, KDM5A, THADA, MAPK7, SYTL4, CLASP2, RHOD, CLIP4, SLC25A17, KCNQ3, CHMP4B, PHLDB1, LINS1, TIGD6, SIGMAR1, CCDC82, HNRNPH1, ATF2, MIGA1, TDRD3, ZMYM6, PPP2R5C, ZMYM2, UNC5C, CYB561, SCAMP1, DNAJC18, EXOC3L2, SLC19A1, EMSY, COG1, ZNF813, PTEN, HOMER3, ASPA, KIN, SMC5, RNASEH2C, TFAM, GTF2H1, NCOR1, LONRF1, CASTOR1, TUBGCP3, TTC38, TSPAN2, GLS, ITSN1, NIT1, IDNK, KLF4, ARID2, UBXN6, ACSM5, RAB8B, PKNOX2, FMO4, MAFG, TCEA3, ARHGEF28, LAS1L, FAM117B, ARHGEF37, CDH11, NFX1, UBE3B, CYRIA, ZFX, PDZD8, SLC45A4, ATG4D, FHOD3, SNX25, GAB1, TNNC2, TLR4, SF3A1, DCTN2, DENND1B, PLCL2, CNTLN, MTERF2, CCT4, DYNC1H1, GPATCH2L, ZNF718, DNASE2, GPD2, SOS2, USP51, IFFO2, PARVA, RTN4, DNAH3, GPALPP1, FAM120B, TIGD7, SLC2A5, DZIP3, ARHGAP24, THEM4, ARMC7, MOB3B, TSHZ2, CHEK1, PWWP2B, DGKD, NPR3, MERTK, KDM5B, TNFRSF21, FKBP1A, DCBLD2, MIA2, KATNAL2, ZC3H13, PAAF1, DYNC1I2, SLC41A2, TBC1D31, DKK2, DDX56, CDH22, FAM174C, RABGAP1L, SENP6, TBC1D23, PCNX1, ST3GAL2, PTPN4, N4BP2L1, CYP11A1, PRIMPOL, TRIM4, LCA5, EMB, APOM, TBC1D13, HM13, TEAD1, MAML2, PLAGL2, TRIP11, SEC63, RSRP1, SPTY2D1, PRKAA2, GSDMB, TMEM64, CSNK1D, AAK1, GALK2, HNRNPA2B1, S100A16, CCNI, JMJD6, PATJ, SMN1, FAM168A, NUDT10, PELO, APBB2, IFT25, FGFR1OP2, TRMT10A, FAM53C, FGFR1, AGFG1, CCNL1, INTS6, SEMA4F, CALD1, HS3ST3B1, TBC1D12, DOCK4, LRCH1, EIF1, CTC1, TAF9B, EIF3A, MFSD11, CLPX, PAX8, PPAT, C9orf72, WDR26, CLPTM1, TMEM259, DESI2, HPS4, SLC2A9, CTH, GABARAPL1, KIF13A, CASS4, CDK5RAP2, SLC35E1, SLC22A14, IGK, GOSR1, PDZD2, ZNF846, MADCAM1, OTUD3, FCRL3, CSNK1A1, GNAL, HNRNPLL, ZNF493, RWDD1, SESTD1, MBNL1, GATM, POLR1B, ZNF213, PCNX4, UBR5, LOXL4, OSBPL9, ADAMTS6, SMIM8, CACYBP, ZNF362, SMARCA1, CIB2, AFAP1L1, KLHL36, TRPS1, WRN, CCDC146, NSFL1C, ZNF141, MAP1LC3C, PACC1, C6orf89, CWF19L2, ARHGAP28, PLCXD1, SLC25A36, CDC14A, CSPP1, TGDS, TNIK, CCDC33, TLR1, ALKBH6, TMEM37, SLC31A2, SYNGR1, CCDC3, SLC30A5, RYK, CNOT2, TRMT44, ABI1, BNC2, C4orf33, INSR, ARHGAP42, KDELR3, RNF157, BRPF3, ACRV1, TAF12, ITGA8, SENP2, CCDC28A, EFNB3, STK38, MLLT10, TUT7, RALGPS1, DPY19L2, CARF, TENM4, RAPGEF1, UBE4B, CPEB1, PPP1R12B, ANGPT2, PTPN21, NLE1, GNG7, KCND3, GTPBP6, ARL4C, CBFA2T2, ZNF644, TMEM50A, MAN2A1, UBE3A, HSDL2, ANAPC5, NAA35, RIF1, CPAMD8, TRIM13, TMEM86B, CHRNB2, LDOC1, CERK, IFT122, TRAK1, SLC6A8, LUC7L, POLK, CMTM4, NAALAD2, CINP, PEX6, CLDND1, SGK2, ID4, IFRD1, ALS2, WAPL, KCTD20, TBX2, SOCS7, CYP4V2, EML4, CALCRL, KIF1B, NDRG4, NEK1, MYO16, OPA1, SRSF8, NXPE1, SETDB1, ANKLE2, MCTP1, SLC25A27, ATM, WRAP53, MYOM1, COG6, TMED8, SLC26A7, PTCD3, SSTR2, MAP3K8, DDX46, CTTNBP2, HIVEP2, ZNF93, PPP3R1, IFT74, RPS6KA5, STX7, FLII, TPCN2, BOC, MARF1, EPB41L4B, CNPY3, SH3KBP1, KHDRBS3, RTN1, FHL1, STYXL1, BCL11B, USP14, NAP1L1, APLF, PDGFC, BTBD19, WDR76, ZNF625, NUP50, ZNF234, RICTOR, SRSF4, SPIRE1, VRK2, GNL3L, DNAJC22, DNALI1, SOX6, LOXL1, LDLRAD4, LMTK2, DNAI4, KMT2C, PAIP2B, ST3GAL1, CCDC32, TRIM23, GPR180, RHEB, PEX7, MPPED2, NF2, CPLANE1, G3BP1, ARID4A, CEP295, SCCPDH, CALR, RPUSD3, GOLGA3, DCTN5, ULK2, ATP5F1E, TIRAP, NUDT17, CNTNAP3, PFKFB3, PSEN1, UXS1, MAP2K7, ATXN1, ST3GAL4, CD47, FAR1, WWP2, EBF2, ZBED8L, NMNAT3, ZNF343, SLC9D1, CREB5, NCOA1, LRP12, CNP, SLC39A4

Column: 13098_2019_494_MOESM4_ESM.xlsx-Additional_Table_S4-Additional_Table_S4
Caption: and gene expression analyses were combined to identify overlapping genes (Fig. 1). In total, **4**  Additional file 4: Table S4. All overlapping probes/genes from DNA methylation and global gene expression analysis
Genes (257): MTUS1, TLR5, SNTB1, SLC5A3, STRAP, PLEKHH2, ISCU, CDNF, BCL2L1, GHSR, PLRG1, CISH, YAP1, MAN2A1, MRE11, SAMD3, CNP, TNKS2, SETDB2, TTC23, MKLN1, FLYWCH1, SLC6A15, SAP30, RBM11, USP30, SMARCA1, SRGAP1, SAMD11, RBSN, APLF, DDX31, HOXD10, COMMD10, NKAPD1, PDZD2, HLF, CCNG1, MAPK7, HNRNPLL, IL1R2, KIF6, PROX1, RSU1, RIMS3, NAV2, KLF13, BCL11B, NDRG2, GPR157, CNPY3, ASPH, ENTPD3, PTPN21, DAW1, WRN, CREB5, TMEM130, EMSY, GOLGA3, ADH6, SEMA4F, MERTK, HS3ST3B1, RBPMS, DKK2, GNG7, CLDN11, GRID1, DYNC1I2, TFAM, MAP3K8, PPFIA1, TTC9B, SCRN1, TM4SF4, OVOL2, ZDHHC1, PTEN, JAK1, AGFG1, KCNIP3, NOVA2, RBM33, UNC5C, TUBGCP3, NFIB, ATP6V0A2, CALN1, CELSR3, BCL2, ADGRB1, SF3A1, GHRHR, PEX7, EPM2A, CASTOR1, CYTH3, BRCA1, TAL1, NTN3, FMN2, EMB, CNKSR3, CCND2, PATJ, TOB2, TP73, INSR, MAPT, NEFM, ULBP1, LHX9, DZIP3, AK7, POU3F2, THEM4, SLC34A1, NDRG4, ERN1, XKR6, PRDM13, SPATC1L, EXOC4, VRK3, SYNJ2, INTS4, CCT8L2, CACNA1H, WIZ, PDE11A, KIF3A, PARVA, CHD7, BAZ1A, CCDC28A, LARP4B, TRAK1, HAUS8, SLC39A4, CABP4, EXOC3L2, TNFSF9, ZNF274, PPP2R2C, HCN2, LCOR, NGB, PPP2R3A, LRRIQ3, ZNF440, SEC63, GGA2, PLEKHM3, PDE4D, ACSF3, CTTNBP2, CDC14A, CYB561, NMBR, BLTP3B, ERBB2, HIVEP3, SMG5, WNK2, LFNG, FBN2, ZFTRAF1, BNC2, PPP4R3A, ZNF350, PPP2R5C, RFC3, POLR1A, LRRC8B, CPAMD8, ULK4, CCDC3, LRCH1, IGFBP1, LMO4, ARHGEF28, RGS6, SETDB1, LAMA3, CNOT2, NR2E1, PCNX4, NF1, SLC25A36, SIPA1L1, FHAD1, ZNF394, DRD2, SPRR3, NMNAT3, TENM4, HAVCR2, DPH6, IFRD1, MIPOL1, TTLL9, JPH3, GLS, RTN1, GNAL, FAR1, NFYA, DPP6, DPF3, MAGEE2, OBSCN, SIPA1L3, CCDC40, MUC6, CPT1A, IPO9, SHANK2, KDM5A, CEP83, PRDM16, FOXK2, KCNT1, ZNF416, CYLD, OSBPL1A, KLF4, ABLIM2, ACOX3, NEDD4L, AFF4, CRTC1, ID4, DENND5B, CTH, LCA5, MBNL2, RBMS3, MOCS3, BCKDHB, PATL1, USP14, VCPIP1, MED23, PPP2R1B, NFASC, CSPP1, ZNF141, ATP2B3, LGI4, IL1RAPL2, APBB2, PON1, AKAP8L, CNKSR2, FAM76B, EXOC7
